Paper: PMC6551334
Source: Rummagene, which extracts columns of genes from supplementary tables. Genes are given as human symbols even where the study used another organism, and not in the table's order.

Column: v1.xml-Table_2-Gene_symbol
Genes (5): AEBP1, DSP, OGN, PTGDS, SLC13A4

Column: v1.xml-Table_3-Unnamed_0
Genes (27): ACKR2, ARHGAP35, AZGP1, BNC2, CAMK1D, CHST11, CRHR1, DCUN1D1, FMO1, HECA, KCNJ8, KCNN2, MAP1B, NCS1, PAFAH1B1, PAK3, RAP2C, RO60, RORA, SH3BGR, SLC27A6, SNX13, SYTL4, TEX35, TLCD4, TTF2, UTY

Column: v1.xml-Table_5-Unnamed_0
Genes (28): ARHGAP35, ARHGAP8, CCNC, CCP110, COX19, ECI2, EIF3A, ESF1, GIMAP8, GNG5, GNPDA1, JUND, KIF13B, KLF1, MAGED2, MTERF1, MTERF4, NUCB2, PGM1, POLR1A, SART3, SPART, TCEAL8, UBE2A, UCHL3, ZNF569, ZNF721, ZNF740
